Paper: PMC4475285
Gene lists read by software from the paper's tables and supplementary files (Rummagene). Names were converted to human gene symbols, whatever the organism studied; row order is not kept.

Column: 12891_2015_Article_615.nxml--Gene_name
Caption: of IL-6 and IL-8 was also significantly increased in IL-1β or TNF-α-stimulated chondrocytes (Table **3**)  Effect of IL-1ß and TNF-α on gene expression of different molecules in human chondrocytesRelative gene expression forIL-6IL-8MMP-3MMP-13TIMP-3TIMP-4iNOS
Genes (11): TIMP1, TIMP4, HPRT1, IL6, ACTB, TIMP3, CXCL8, RPLP0, MMP13, GAPDH, MMP3

Column: 12891_2015_Article_615.nxml--Unnamed_0
Genes (5): IL6, MMP13, TIMP4, TIMP3, MMP3
